Paper: PMC6096363
Source: Rummagene, which extracts columns of genes from supplementary tables. Genes are given as human symbols even where the study used another organism, and not in the table's order.

Column: jcav09p2852.nxml--Targets
Caption: Table **1**  EBV-miRNAs and its targets in NPCMICBEBF1IPO7LMP2ARIG-ILMP1Dicer,Zta,RtaEBNA2BALF5P53MAP3K2ATMFOXP1WIF1APCNLKDICE1C-Myc,C-JunG6PD,SAT1PUMABimTOM22FEM1B,CASZ1aOCT1ARID2CREBBP,SH2B3TargetsPPP3R1,TP53INP1,PAK2PTENBTRCMAP3K5LOC553103E-cadherin
Genes (17): APC, ARID2, BBC3, BTRC, EBF1, FOXP1, INTS6, IPO7, MAP3K2, MAP3K5, MICB, NLK, PDLIM7, PTEN, TOMM22, TP53, WIF1
